Gene lists read by software from the paper's tables and supplementary files (Rummagene). Names were converted to human gene symbols, whatever the organism studied; row order is not kept.

Genes (14): FTO, IGF2BP1, IGF2BP2, IGF2BP3, METTL14, METTL3, NANOG, POU5F1, SOX2, YTHDC1, YTHDF1, YTHDF2, YTHDF3, ZC3H13
Column: 40246_2024_597_MOESM1_ESM.docx-0-ID

Genes (36): ALKBH5, EIF3A, EIF3B, EIF3C, EIF3CL, EIF3D, EIF3E, EIF3F, EIF3G, EIF3H, EIF3I, EIF3J, EIF3K, EIF3L, EIF3M, FMR1, FTO, HNRNPA2B1, HNRNPC, IGF2BP1, IGF2BP2, IGF2BP3, METTL14, METTL16, METTL3, PRRC2A, RBM15, RBM15B, VIRMA, WTAP, YTHDC1, YTHDC2, YTHDF1, YTHDF2, YTHDF3, ZC3H13
Column: 40246_2024_597_MOESM1_ESM.docx-1-Gene_name

Paper: PMC10986062
